Source: Rummagene, which extracts columns of genes from supplementary tables. Genes are given as human symbols even where the study used another organism, and not in the table's order.

Genes (6): GOLM1 SPP1 AFP MDK ACE GPC3
Column: 10020_2025_Article_1194.nxml-Table_1-Biomarker

Paper: PMC12020275
